Paper: PMC8063919
Gene lists read by software from the paper's tables and supplementary files (Rummagene). Names were converted to human gene symbols, whatever the organism studied; row order is not kept.

Column: nutrients-13-01050.nxml--Parameters
Genes (5): CAT, HMOX1, NQO1, PON1, SOD1
